Paper: PMC5911954
Gene lists read by software from the paper's tables and supplementary files (Rummagene). Names were converted to human gene symbols, whatever the organism studied; row order is not kept.

Column: 13048_2018_Article_406.nxml--Name
Caption: real-time PCR and western blotting. Primers and antibodies are listed in Tables 1 and **2**  AntibodiesBMI1Caspase3Bcl-2COL1A1COL4A1TNCLAMA3ITGA7ITGB4AKT3CREB5PIK3CAPIK3CDBIRC3β-Tubulinβ-Actin
Genes (13): ITGA7, AKT3, PIK3CD, LAMA3, BMI1, COL1A1, PIK3CA, BIRC3, CREB5, TNC, BCL2, COL4A1, ITGB4
